Gene lists read by software from the paper's tables and supplementary files (Rummagene). Names were converted to human gene symbols, whatever the organism studied; row order is not kept.

Genes (6): ATP2A2 VEGFA RYR2 COL1A1 ANGPT1 ACTA2
Column: ADMA-37-e18909-s005.docx-0-Gene_Symbol

Paper: PMC12531757
